Paper: PMC10813177
Gene lists read by software from the paper's tables and supplementary files (Rummagene). Names were converted to human gene symbols, whatever the organism studied; row order is not kept.

Column: biomedicines-12-00214.nxml-Table_1-Cytokines
Genes (9): IL17A, IL2, IL4, IL13, IL10, CCL20, IL17F, IL9, IL22
